Paper: PMC12657694
Source: Rummagene, which extracts columns of genes from supplementary tables. Genes are given as human symbols even where the study used another organism, and not in the table's order.

Column: 12672_2025_Article_3999.nxml-Table_5-Gene_or_pathway
Genes (8): APAF1 CCND2 CDC25A CDK6 DDX5 ILF2 MAPK1 SPIN1
